Gene lists read by software from the paper's tables and supplementary files (Rummagene). Names were converted to human gene symbols, whatever the organism studied; row order is not kept.

Genes (11): FTH1, SLC7A11, SIRT6, CCND2, FTO, TFRC, GLS2, MAP3K11, CARM1, ME2, GPX4
Column: main.nxml-Table_6-Major_regulator

Paper: PMC11388786
